Paper: PMC13732103
Gene lists read by software from the paper's tables and supplementary files (Rummagene). Names were converted to human gene symbols, whatever the organism studied; row order is not kept.

Column: v1.xml-Table_1-Gene
Genes (5): ACSL4, FTH1, GAPDH, GPX4, SLC7A11
